Paper: PMC9203022
Source: Rummagene, which extracts columns of genes from supplementary tables. Genes are given as human symbols even where the study used another organism, and not in the table's order.

Column: ppat.1010596.s001.xlsx-Sheet3-Unnamed_1
Caption: from spleens and livers were stained with monoclonal antibody mixes to analyze cell populations (**S1 Table**)  Antibodies and fluorescent dyes used for flow cytometric analysis in this study.(XLSX)  Click here for additional data file
Genes (14): ENTPD1, SELL, CD19, IL4, PTPRC, CD5, CD69, NT5E, CD44, TBX21, IL10, CTLA4, IL13, CD4
